Paper: PMC9648875
Gene lists read by software from the paper's tables and supplementary files (Rummagene). Names were converted to human gene symbols, whatever the organism studied; row order is not kept.

Column: 10488_2022_1232_MOESM2_ESM.docx-0-Search_ID; 10488_2022_1232_MOESM2_ESM.docx-1-Search_ID; 10488_2022_1232_MOESM2_ESM.docx-2-Search_ID
Caption: Supplementary file2 (DOCX 31 KB)
Genes (19): FAU HTR1E PSMD1 RPS13 RPS15 RPS16 RPS17 RPS18 RPS19 RPS20 RPS21 RPS23 RPS24 RPS25 RPS26 RPS27 RPS28 RPS29 RPS5
